Source: Rummagene, which extracts columns of genes from supplementary tables. Genes are given as human symbols even where the study used another organism, and not in the table's order.

Genes (8): APOBEC3B, APOBEC3G, CD3D, CD4, CD8A, GZMB, PRF1, RNF128
Column: v1.xml-Table_2-Gene

Paper: PMC5026552
